Paper: PMC13019089
Source: Rummagene, which extracts columns of genes from supplementary tables. Genes are given as human symbols even where the study used another organism, and not in the table's order.

Column: mmc1.xlsx-Table_S11-Table_S11_Results_of_biomarker-predicted_TFs
Genes (140): AFF1, AHR, AR, ARNT, ASXL1, BACH1, BCL6, BMI1, CCND1, CDKN2AIP, CDX2, CIITA, CLOCK, CREB1, CREM, CTBP1, CTBP2, CTCF, CTNNB1, DMRT1, DNAJC2, E2F1, E2F4, EGR1, ELF3, ELK1, EP300, ERAL1, ERG, ESR1, ESR2, EZH2, FLI1, FOSL1, FOXA1, FOXA2, FOXM1, FOXO1, FOXO3, FOXP2, FOXP3, GATA1, GATA2, GATA3, HNF4A, HOXB13, HOXC9, ID1, ILF3, JARID2, JUN, JUND, KDM2B, KDM5A, KDM5B, KLF1, KLF4, KLF5, KLF6, MAF, MITF, MLLT1, MTF2, MYB, MYBL2, MYC, MYCN, NANOG, NCOR1, NFKB1, NFYB, NR3C1, NUCKS1, OLIG2, PADI4, PAX3, PAX6, PGR, PHF8, PHOX2B, POU2F1, POU3F2, POU5F1, PPARA, PPARD, PPARG, PRDM14, RAC3, RAD21, RBPJ, RCOR3, RELA, REST, RNF2, RUNX1, RUNX2, SALL4, SCLY, SETDB1, SIN3A, SIN3B, SMAD3, SMAD4, SMARCA4, SOX11, SOX17, SOX2, SOX9, SPI1, SREBF1, SRY, STAT1, STAT3, STAT4, STAT6, SUZ12, TAL1, TBX2, TBX5, TCF21, TCF3, TCF4, TCF7, TCF7L2, TDRD3, TEAD4, TET1, TFAP2A, TFAP2C, TP53, TP63, TRIM28, VDR, WDR5, WT1, XRN2, YAP1, ZMYND8, ZNF217, ZNF281
